Paper: PMC3877125
Gene lists read by software from the paper's tables and supplementary files (Rummagene). Names were converted to human gene symbols, whatever the organism studied; row order is not kept.

Column: pone.0083833.s004.doc-0-CYTOKINE_BIOSYNTHETIC_PROCESS
Caption: regulation of cell proliferation, and the regulation of cellular differentiation appear to be upregulated (**Table S4**)  Selected genes and pathways of interest from our significant gene list in lineage-negative cells that are overexpressed compared to CD133+ cells. (DOC)  Click here for additional data file
Genes (43): GP1BA, RNASE2, LAT, PDE5A, CCL5, CSF1, GRAP2, PF4, AZU1, PPBP, ITGA2B, SELP, GATA1, ANK1, DOC2B, IL33R, RAB27B, CEBPE, ITGB3, EPX, IL5RA, BMP6, CA2, ELANE, TACSTD2, SMPD3, CTSG, PRG3, PRTN3, ALOX12, CLEC5A, P2RY2, CAMK1, RGCC, ADORA3, NEXN, IDO1, GP6, PDGFA, CCR3, CD226, CMTM5, BPI

Column: pone.0083833.s001.doc-0-GeneSymbol
Caption: cells. The ten upregulated genes with the largest change in expression are presented in **Table S1**  The ten upregulated genes with the largest change in expression for the lineage-negative SPCs compared to the CD34+. (DOC)  Click here for additional data file
Genes (10): RNASE2, IL5RA, PPBP, SELP, PDGFA, ITGA2B, ITGB3, EPX, ELANE, AZU1

Column: pone.0083833.s002.doc-0-GeneSymbol
Caption: in Table S1 for the lineage-negative SPCs compared to the CD34+ population, and in **Table S2**  The ten upregulated genes with the largest change in expression for the lineage-negative SPCs compared to the CD133+. (DOC)  Click here for additional data file
Genes (10): AZU1, ITGA2B, BPI, EPX, ELANE, IL5RA, PPBP, PDGFA, SMPD3, RNASE2

Column: pone.0083833.s003.doc-0-REGULATION_OF_CYTOKINE_PRODUCTION
Caption: of chemotaxis, and the positive regulation of cellular differentiation were among the most upregulated (**Table S3**)  Selected genes and pathways of interest from our significant gene list in lineage-negative cells that are overexpressed compared to CD34+ cells. (DOC)  Click here for additional data file
Genes (35): ANK1, CTDNEP1, IL33R, DAB2, RNASE2, SEMA7A, CMTM5, SELP, ALOX12, EPX, RAB27B, GP6, GATA1, CCL5, ITGB3, PRG3, CSF1, AZU1, THBS1, PRKAR2B, PRTN3, PF4, SMPD3, ELANE, TRIM16, CTSG, IL5RA, BPI, PDE5A, PDGFA, ITGA2B, BAMBI, PPBP, CAMK1, F13A1
